Source: Rummagene, which extracts columns of genes from supplementary tables. Genes are given as human symbols even where the study used another organism, and not in the table's order.

Genes (2461): ZC3H12A, C4orf46, PISD, TIPARP, HSPBAP1, NFIX, WDR43, CCDC68, ANXA2, TOMM22, RBM12, MKX, TBC1D20, FKBP4, NBPF8, IDI1, SNCA, SUV39H1, NANOS3, REV1, PRR16, CBLL1, TMEM236, GRK2, CCNB1, YJU2B, CKS1B, HELZ2, STK36, PSG7, MCM10, TRPT1, MOB4, AHR, DEPDC1B, ZNF738, PARP1, EEA1, CGRRF1, TRPM4, FAM193A, KANSL2, TFPI2, MCFD2, VAMP4, ARSJ, GADD45B, LPAR1, PCNX2, MBD4, RAB30, PTGR2, FSD1, TMEM87A, PCDHB9, STK39, HOXB6, HSPA5, HDHD5, C2orf69, OLR1, SMN1, CRELD2, EEF1A2, TMEM141, ZNF627, TMEM222, THYN1, GINS2, TOR3A, BCCIP, ZNF207, G6PD, AKR1B1, CBR3, ZNF469, BLTP3B, PARP12, LIG3, FAM219B, CS, SH3KBP1, CENPE, SLC7A5, LMOD3, EPHB4, RIPK2, GPBAR1, TP53INP1, MAMLD1, STK25, USP13, IFT25, HLA-F, TGFBR3, LSP1, EMC3, TGIF1, ZBTB42, ZNF615, JUNB, HNRNPL, H2AC6, ASGR1, SMARCC2, TUBG1, TUBA1A, BARD1, KNTC1, COL1A1, MVB12A, NME2, EVA1B, CADM1, ITSN1, ZMAT2, EIF5, EWSR1, BRD2, MIF4GD, POTEE, SUGP2, MZT1, MAPKAP1, FAM167A, ZNF274, MAPRE1, CDAN1, DCBLD2, LIMS1, HIVEP2, ARF3, MRPL27, MRPL39, RAB28, USP34, AGAP4, GAS6, PIGQ, HAUS4, PAF1, AOPEP, SPIRE1, LRP5, SH3GLB2, RMI2, AIRIM, PSMC3, STXBP6, NTF3, C1orf54, SURF6, MFAP2, ZNHIT3, SUMO3, XPNPEP3, ATP6V0B, SARAF, NAPRT, ACAA2, BCL2L12, SULT1A2, CENATAC, STT3B, IFNAR1, PRNP, RNF24, ZFP82, GCDH, CERK, MTIF2, TNFRSF19, RBM33, CDC25C, NME1, LILRB1, HMGN2, RDH10, PNPLA7, APOBEC3F, USP36, AIRE, NUDT2, PIAS3, HSPA1B, UBQLN2, RPL34, KHDC4, ADAM32, VPS26A, KRTAP1-5, ENSA, S100A13, ORC5, CD55, CDCA5, SMARCD1, STAT2, TRIP13, CHMP2B, RAN, NBPF10, PPP1R15A, SHMT2, ATP6V1E2, CSRNP1, SNTB2, SRXN1, LNPEP, KAT2A, SCRIB, CCDC9B, NRIP3, IRF7, PDE4C, AKAP8, MT1X, PPP2R3C, WRN, PTX3, TUBB, PAPPA, PDPK1, CKAP2, ACAD9, SOWAHC, E2F2, STIL, SECISBP2, SPTLC1, DYRK3, PTBP2, ICA1, ANXA11, ZSWIM8, HNRNPU, ARHGAP10, IQCB1, IQCN, BTN2A1, LSS, DESI1, ACSS2, PACS1, TUBA3D, C18orf54, DECR2, PRKAB2, ARL6IP6, HYAL3, ADM2, SEC11A, TUBB2B, MTURN, AKT1, LYSET, TYW1, C5orf24, VPS37D, CCNB2, KCNK2, CDK9, HAUS2, SRBD1, DNAJB12, DBNDD2, GNG10, WDR81, ADD3, C19orf44, GXYLT1, H1-10, CCDC138, VAMP5, METTL21A, ATP5ME, UBE2Q1, UQCC2, POM121C, PLD6, GDE1, AP3S2, PLCB1, PSME3, TSR1, SERPINE2, CCDC136, TUFM, PLSCR4, BCL6, TDRD7, ATM, JMJD1C, FBL, VPS29, ZNF483, POLR2H, PIP4K2C, RAB40B, ILK, RFC5, ADAP2, NIPSNAP1, CCL2, GALNT11, VARS1, RSBN1L, SERPINB7, PIDD1, FBLN5, RB1CC1, UBTF, GPR162, MTX1, TSPAN13, E2F7, NBPF3, ANTKMT, RCAN1, DIPK1A, MR1, PTCD1, PCLAF, EHD4, NAXD, SELENBP1, BMP2K, ZFYVE26, ADSS1, DENND3, NSRP1, SETD4, PA2G4, FNDC3B, CYB5B, SERPINB2, KIAA0753, DPYSL2, IDH1, RLF, AGO1, RALGAPB, F11R, KCNG1, NDUFB10, TCEAL8, TROAP, ODF2L, SLC7A2, RASSF1, SERF2, TMBIM4, RAD23A, PGM5, SMC2, LARS1, DDIT3, CHN1, ATP6AP2, ACVR1B, RGS4, ELOA, TMEM205, HNRNPA3, PABPC1L, CKAP5, SPR, MCUB, RABEPK, PFKL, ZNF14, WDFY1, LCAT, KNSTRN, TMEM120A, MRPL12, STX8, GTF3C3, LRRC37B, SCARA3, LIG1, CAB39L, MAP1LC3B, CHRNA10, ERCC6L, MIS18BP1, APEX1, MCRS1, QRFPR, ARL1, POC1A, RAB11FIP5, CCDC66, DDA1, TYW1B, RFC3, GTSE1, TCF12, NFX1, CAMK2D, KCNMA1, ZNF69, RNF114, TSHZ3, DSTN, CPNE1, SNRNP40, CBX5, ERBB2, CDC42EP4, LYPLAL1, CENPF, BNC2, KLHL9, ZNF37A, DYNC2I2, TMEM39B, FERMT3, NDUFAF7, AKR1B10, UBR4, HROB, YWHAH, BOD1, PRDM10, RBMS3, HIRIP3, LAT2, PRMT3, SMAD3, PKD2, OGT, HEY1, NCEH1, WDR20, EMILIN2, MRPL20, LIX1L, TOM1L2, LPCAT3, HRAS, SNX17, MEF2D, KHDRBS1, SPHK2, MACROH2A2, KCNF1, MMP3, FEM1C, LANCL1, DPP7, CKLF, CCDC125, GTF2IRD2B, FAM156B, HIF1AN, DNAJC1, ASAP2, BMP2, TMEM177, RPS24, ZBTB3, RGCC, RPAIN, MAP3K6, GET4, MYNN, IGF2R, RPL10A, CAMKMT, DIAPH3, NDUFA10, SPC25, IFT46, C2CD2, GPATCH2, DDX39A, CYGB, GSPT2, SAT2, SMARCA4, METTL1, LPXN, COQ2, H2AZ1, RAB11A, MFSD1, KIFC1, USP5, ASB1, SNX8, TGM2, MRPL16, ZNF521, NUSAP1, H3-3A, IL10, ZNF786, RHBDD2, SSPN, AP2S1, MASTL, FCGRT, UIMC1, MAFG, UTP25, TOPBP1, GNB2, ANKS3, SPHK1, BRD7, LONP1, PAQR7, KDSR, TFDP1, ECT2, MMP2, CAPN5, AMHR2, CCL26, ZNF616, PSAP, LPP, CWC27, ETNK1, RFXANK, VEGFC, GTPBP6, CCNA2, DDX19B, TBC1D7, TULP4, KIF22, PDCL3, SPATA18, CBX1, CCS, TPGS2, MARCKSL1, TNFRSF10A, CATSPER2, IFI44, PTPRA, APOBEC3B, H2AX, RPUSD3, TCAIM, PHLDB3, ARHGAP19, S100A10, RCN3, CSNK2A2, PPP3CC, GDF15, LIME1, PTPN21, FZD4, DNM2, PLXDC2, ARIH2, HEATR1, CRTC3, GSTK1, PCBP4, SSR2, FNTA, HERC2, TMTC1, P4HA2, ABRAXAS1, SLC25A40, TRIP11, NAV3, SLC22A5, RASA1, UACA, THOC2, SKIC2, RNF166, ENOPH1, RUVBL2, ITGB1, SUGCT, FCSK, ARHGEF2, DLL3, UBR7, PPP1CA, TMEM8B, NNAT, PRTFDC1, SNRPG, ABCG1, IVD, CENPM, TRIB3, ADK, FZD7, BEX4, PGM3, OPLAH, KIF11, CCBE1, CDC14B, ATP6V1C1, F3, PTGR3, FABP5, ATOSA, ZNF451, SRGN, SCNN1D, ZNF350, IER3, POTEM, ROMO1, PPARG, SLIT2, NCAPG, RRM2B, SGO1, NRG1, RTF2, SNAP23, MFSD11, ELMO3, NFKBIZ, ORC6, PPP2R1B, GIPC1, MDFIC, UBE2R2, KCTD5, ID2, DDX41, DPYSL3, ST7L, SF3B5, TAX1BP3, HYPK, NFIL3, PABIR1, TBL2, BRCA1, KLC1, CEP19, FDPS, RANBP1, ADARB1, MOCS2, CBX3, KDM1A, TRIM6, PLK4, VCP, RPA3, CLK2, KIF20B, PDE12, MAN2A1, ZNF845, HMGB2, EMG1, AP2A1, CCNY, STMN3, NUDT21, TPCN2, TUBA1B, AP3M1, PFKP, OSER1, WDR12, ANLN, CENPN, ACVRL1, POLR3A, TAGLN2, UBE2D2, GINS4, TEDC1, CASP4, SETDB2, SLC4A7, MTHFD2, MSRA, CES2, SULT1A1, ZZEF1, AUH, NADK, H2BC5, PDCD4, SNRNP48, MSH2, PARPBP, TM4SF4, ZWILCH, OSGIN2, PCCA, DDRGK1, CHST3, SRP9, PTRH1, ACADVL, PRPS2, TMEM62, DAZAP2, PSPC1, ANTXR1, FYCO1, DPYSL4, SIX1, UQCRC2, HSPB3, IPO8, MDC1, STRIP2, PAICS, TMEM79, KITLG, AVPI1, DUT, TGFB1I1, REC8, PITRM1, OCRL, PBK, GTF2B, TMPO, TSC1, ITGA10, NEK6, D2HGDH, STOM, TTC19, RND3, EXOC6, ITPRIP, ATF3, TRIM28, DBI, PICK1, AMOT, TMEFF2, NAPB, BAMBI, NCAPD2, ANGPTL4, MRPS18B, TUBB2A, FMC1, LRPAP1, SGIP1, SKIC8, SLC35E3, WDR73, TRIM39, C1orf162, POLR3G, UNK, POLR2A, SLC25A24, ZNF622, INPPL1, SMIM7, TTK, MRPL49, DCLRE1C, MIMS2, CLCN6, GSTO2, A2M, TXNDC11, SHC4, OGG1, LEMD2, HOXB8, HAUS1, LXN, RRAGC, ECHDC2, KBTBD8, FANCD2, CALCOCO2, DCUN1D2, ZNF30, SAMD4A, ZNF491, ITGA9, GFOD2, TPST1, FANCG, SLCO3A1, MALL, ZMIZ1, TBCD, NNMT, SCFD2, RNF145, KIF20A, CNIH1, KIF1B, EPB41L2, TIGD7, POLA2, STK17B, MAF, UNG, UBE2Z, LHFPL6, FYTTD1, CDKN2AIP, CSNK1D, ERMAP, MMP1, DDX51, PLEKHB2, ZNF213, RIN2, LRCH4, GJC1, CTRB2, CHIC2, ZNF577, UBE2E3, IKBKB, H4C3, CETN3, YBX3, CRISPLD2, ETS2, RHBDF2, TMEM38B, ENTR1, PGS1, TMEM54, MB21D2, ATP5F1D, RNF7, HNRNPA2B1, ZC3H12C, KLHL29, LETMD1, ETF1, URM1, PIGS, GRN, SOX9, DCUN1D4, EIF4A2, RHOQ, PLEKHF1, RIMOC1, ADIRF, FADS2, PCF11, CMKLR2, H1-2, GJC2, PCBP1, RPL3, FTSJ1, NFIC, NLRP8, IDH2, EEF1AKMT3, TUT7, ARID5B, POLE2, SLC30A1, BCKDHA, TMEM156, GMPPA, CRIPT, GRAMD2B, CAVIN3, PCNX1, EPB41L5, MAFF, GBP1, WASF3, WSB1, CD14, CDCA3, ZNF45, WIPF1, SKP1, GMNN, UAP1L1, HYLS1, LDHA, IFNGR1, CTHRC1, ZNF223, CTXN1, PHLDA1, AURKAIP1, ZP3, FOXM1, CLASRP, NXN, EPHX3, ARHGEF28, AKAP8L, ABCC3, SULT1A3, UBR2, SOX15, DERA, FEN1, WDR77, ARL15, TUBE1, SSR3, MRPL17, ULBP1, AZIN1, RNF149, NAT9, MC1R, COA8, KRABD3, ECI2, FBXW9, CNN2, AK2, PSME1, LRRC17, GART, FBXO5, IMPA2, ZNF106, ZDHHC4, HGH1, TMEM44, CHD6, PTP4A2, PAG1, CHMP6, NEDD4L, LMNB1, KYNU, PPIH, SLC43A2, POMT2, CARD9, H2AC25, VIRMA, MAGT1, PIGM, ZFP64, PLA2G4B, PNKP, LOXL1, NBPF20, AP2B1, TUBGCP2, ARHGAP22, MDM2, LAT, HEATR5B, POLQ, PRIM1, KIF15, TLE4, SPC24, TRIOBP, PTPN1, TMEM145, SUMO2, UBR5, PPP1R3F, PCM1, TOP2A, GPRASP2, SNRNP25, ATP6V1B2, TTYH3, PSPH, DUSP12, CDKN1A, CDCA2, TUBG2, HIBADH, SLC7A14, NUP37, LAMP2, ILF3, UBA1, PARP2, NUP93, CYFIP2, HMBS, MYLIP, TAF1C, STX2, TSC22D3, GNG2, GPR68, WASHC2C, SLX1A, BANP, WBP2, VWCE, ITM2C, MLLT11, TRAF3IP2, OSBPL7, MCM3, TAF10, BLVRB, DNAJB5, AVIL, RAP1GAP2, RPL29, TMEM11, NIPA1, NFE2L3, WHAMM, RNF26, SLC13A4, TIMP2, ANPEP, MELK, LLGL1, PCYT2, PRKAA1, TEAD2, DNASE2, FEZ1, CNKSR3, CFAP119, ANGPTL2, CYP2S1, TMEM42, NKTR, INTS2, HLA-A, BUB3, SELENOS, MSC, DNAJC9, RARA, SEPHS2, UBE2E2, ARFGEF2, DDAH2, NOP14, ANKRD33, AP4E1, MCM4, ZNF211, SLC45A3, ACAT2, NREP, KCNMB3, PHACTR4, TCEA3, TPX2, PCDH7, PGAP6, REX1BD, ATP11C, SLC25A39, FUT8, FASN, LAMB3, C8orf33, ZNF550, MED20, SPCS3, SLC7A7, ZNF430, PSMC5, ZRSR2, TUBA4A, SNCAIP, CDC45, SLC7A11, PLEKHO1, RABL3, SLC25A38, DMC1, BNIPL, KANSL3, PIK3R2, ACSL3, PKD1, TMEM131, COLEC12, SHISAL1, NAA60, RNF152, CCDC85B, TTC17, ZNF470, RBMX, POPDC3, CARS2, PACSIN3, DRC4, CIRBP, COMMD5, TMEM237, ZSCAN12, MED10, RHOB, ZFAND6, CNST, CCDC28B, UVRAG, MLPH, RAB9A, ZNF22, RPS23, RNGTT, RFC4, TUBGCP6, HAGH, FGGY, ANAPC15, CCDC93, SF3A2, SQSTM1, MCM2, DLG4, IRAK4, DPP4, HSPA1A, XRN1, CCDC77, CYB561D2, CHST15, NMRAL1, SLC35D4, PPP1R13L, SLC7A1, TRIM44, CLMP, CD68, SPTAN1, SLC3A2, APOA1, SUSD6, CORO1B, EEF1AKMT1, PHTF1, XPC, SRSF2, NRGN, SUOX, PDLIM1, FLOT1, PLAC9, OIP5, EVL, RAPGEF1, MAN1A2, PRKRIP1, HEXB, GPSM2, ABCF2, CDH2, UBE2T, PEX5, PEX1, GNS, FAM53A, RAPGEFL1, YEATS2, AKIP1, MPHOSPH9, YTHDC1, FBXW7, SMARCA1, TOMM5, FBXO32, FSCN1, ZNF395, CHD4, GPN2, ILF2, TCF25, PAWR, ODF2, NUP88, PDPR, C9orf85, CDK5R1, B3GALT6, RAC1, DNAJC3, CERT1, SALL2, REXO4, EZR, EFNB2, SLC35F2, MBP, HYOU1, CNIH3, NUP205, LY96, SMS, SLC14A1, N4BP2L2, SYTL2, CCNL1, ATAD3A, LTAP1, BRF2, GNRH1, SESN2, MCM6, DTL, SUGT1, TRIT1, FBXO38, GADD45A, PGD, ATL3, RPL13, MEIS2, PAPSS2, INSIG1, SF3B4, SRM, CZIB, MEX3D, DEDD2, TTC27, PRRT3, TNFSF14, POFUT1, MAFB, CDK5RAP2, CDCA8, EZH2, PPP1R3C, AKR7A3, WDR41, INPP5E, PLIN2, PNKD, MCPH1, PMEPA1, UBAP2L, TRMU, RUSC2, MOSMO, BUB1, NAA35, SMARCB1, DCPH1, CD2BP2, CTSB, PHLDA3, CNOT11, MOSPD1, ZNF654, SLC25A25, OSR1, CD47, CUL9, MAPK8IP3, KANSL1, SEH1L, NHLRC2, SPATA20, VASN, LSM3, MED19, NUP62, TYSND1, KAZALD1, MORC3, ACP2, PCGF6, LMCD1, VPS41, NSD3, NRP1, CCNF, CDKN2A, MYO1C, ESPNL, KAT8, TMEM116, PSMA1, PRMT1, ZNF614, FOXO3B, DONSON, RIPOR3, SLC25A6, WDR74, DCAF8, IKZF5, STX3, UBA52, FHIP2A, UBR3, DMWD, RAB11FIP1, MTREX, ATXN10, TMUB2, PARP9, NUP50, SSBP2, COX19, CALM3, ZC3H8, ARL17B, SPIDR, DHRS4, TBC1D2B, NCAPD3, MAGED1, ZWINT, RPS6KA4, POLG2, SNRPD1, HCCS, NUCKS1, FOS, TUBB3, CKS2, MCM8, PSMA4, TOB1, PIMREG, ABI2, STAMBPL1, IL17RD, CLNS1A, ZNF433, EHD2, PINX1, CDK5, FTH1, GABARAPL1, DIABLO, CDK20, MTHFR, TBK1, SKA3, CITED2, BIRC5, BEND7, ZCWPW1, ZSCAN18, BABAM1, MRPS21, GBA1, CRYAB, C21orf58, CRTAP, RNF121, NUDT1, CSE1L, TPI1, ASB6, TJAP1, CYB5A, RXRA, P2RY11, SEC11C, EML4, ADCK2, SET, XKR6, SLC25A19, NSUN5, TNC, NDUFA3, TWIST2, LYRM2, PACC1, SMAD7, KLF2, MIGA1, NEK2, NME3, KANK2, ERCC1, COX17, KIF2C, IFFO1, NUPR1, RNASET2, GEM, INTS1, BCL7C, TMSB15A, STEAP1, HMOX1, LEO1, SOCS1, APEH, SIX5, CRADD, ARHGEF18, MAPK13, CFAP74, CENPT, LTO1, DGCR6L, PLEKHM1, S1PR3, CCDC80, FOXD4, C19orf12, MLH1, BBS7, GPNMB, ZNF75A, ATL1, NCF2, SCYL3, HINT2, TM6SF1, INIP, SLC4A5, SLC25A34, CHRNA5, GLCE, C3orf62, G3BP1, DYRK1A, LAMA1, DGCR6, SLC22A14, PRXL2A, ALG3, ALG5, CDCA4, LPCAT2, NEK10, CTNS, KIF4A, NUDT11, CENPH, VRK1, RRM1, PANK3, IFNGR2, RPL28, ZNF652, ZNF74, MANBA, SIGMAR1, UBE3A, GCAT, YPEL3, OSGIN1, DPY19L1, HINFP, RGS18, ME2, MIB2, MMD, VDR, SERBP1, SEPHS1, NUBPL, PXMP2, ABL2, ZNRD2, HDAC1, P3H2, RRM2, MCM7, MAMDC2, SHROOM4, PRDM4, FAM174A, TMEM204, AEN, CTSC, ACTN4, KIF2A, PHC3, PGAM5, HPF1, MED16, RPS6KB2, TEX264, BOP1, USP33, RASSF7, SMG1, PATE3, PCBP2, BCL2L1, WDR36, RPL26L1, HNRNPAB, SPOCK2, MYH10, ISG20, TRADD, BLZF1, ARHGAP24, ZMIZ2, TACC3, GPS2, TNIP2, LRR1, RNASEH2A, NT5C3A, BSCL2, PRIM2, HSD17B7, PPFIBP1, DYNLL1, MRPS30, SNRK, BFAR, CSRP2, FZD8, LAGE3, TBCE, ATG101, CCNB1IP1, NFKBIB, CENPK, ACER3, VCPKMT, THUMPD2, SAT1, PNPT1, AVL9, DDX54, CAPN7, MPDU1, BAIAP2L2, MTX3, ELF3, DENR, SACK1D, ATG2A, STING1, ZFP36L2, ZDHHC11, ITGB5, TJP1, EML1, GBP2, PMAIP1, RNF103, POLR2I, HMG20B, GOLGB1, NUF2, GAS2L3, CDC42SE2, HK2, KPNA2, YWHAQ, ZNF544, ARL16, SERP2, MRPL22, UCKL1, GPR176, BMI1, AFG2B, DMAC1, DIS3L, SEC23A, DLGAP5, PIGN, CDCA7, PHF23, KLHL24, ATG7, TAP1, VCL, SLC25A11, PTTG1, ITGA4, ZFAND2A, CCDC71, IP6K1, MTMR3, AKR1C2, ACP1, GOLGA8B, ANKRD10, SETX, HDAC2, VPS13A, GOLGA1, GJA3, DBNL, PIGH, DMTF1, ESD, LMNB2, RGS3, LEF1, PDCD1LG2, GAS1, CDC50A, APP, PAFAH1B3, CALML4, IDS, PABPC1, BTG2, CYP2R1, CILK1, USP3, TK1, B4GALT5, PLAUR, SNX2, VAT1L, HSPA2, SLX9, MGST2, VLDLR, ZMYM3, BZW2, BLOC1S2, NOMO2, NINJ1, ECD, NUMB, PLA2G2D, RBM39, FAM180A, EEF2K, FZD1, RAPGEF6, SPATS2L, NPTX1, MSANTD2, NIPSNAP3A, PRDM1, ABHD12, FCHO2, SEC61A2, CWF19L1, MRPS31, POLR1D, NBPF14, PTOV1, EXOSC3, EIF4A3, CRYBB2, UPK3BL1, HSD17B2, CD79A, AGPAT1, FIRRM, RHOBTB3, SRC, PIR, GALK1, TMBIM1, ANKRD13C, FKBP5, EDA2R, NAT10, ALS2, METTL13, CDT1, XRCC5, TSKU, CARM1, FOXQ1, SLC31A1, RPL37, SLC16A12, OCIAD1, FOSB, DDB2, FOXD4L1, ESYT1, SUCLG2, GABPB1, CALU, MTO1, FGF5, DUS4L, NDRG4, ERP29, AMZ2, STMN1, TOP2B, AKAP17A, TRIM55, QTRT2, RDH14, NDST1, NEFH, MTMR10, SNU13, ADD1, TMEM50B, GSTM3, SULT1A4, RBM5, CBS, GNPTAB, TBC1D2, SMTN, NUAK1, VSIR, SDSL, SLC2A4RG, ZNF263, SMOX, SLC16A5, ACOT2, LBR, CDKN3, HAUS8, H2AC18, BLOC1S6, SEMA3B, BUB1B, CREBRF, TRIM33, RECQL, VGLL4, ADISSP, ANAPC1, FAM117B, AURKA, CHD2, B4GALT3, LRRC56, U2AF1, PRSS12, HSPA4L, CEP15, JHY, MCM9, GNPDA1, TBC1D15, EIF2S2, KLHL21, KIF23, EIF4EBP2, AP3M2, RBFOX2, SSRP1, PLK1, SGO2, DYNLT1, TMEM43, ALDH1L2, CHEK1, RANBP10, PHYH, CPSF1, GSTO1, MED24, ECHDC3, CDC25B, AGAP6, AP1M1, PITHD1, DCAF7, MCEE, SUSD2, TRAM2, PRR11, FAM24B, CAPRIN1, ZNF438, EXO5, FZD2, PRICKLE4, SLC35B4, SHROOM3, CDC20, ASAP3, GSDMD, TMT1A, PPA2, ARL6IP1, CD151, BCKDK, SCD, FBXO11, SLC26A6, SNAPC3, TRIAP1, ZNF557, CDC25A, LRRC32, LAP3, NUBP1, PLEKHA4, HLA-DRA, CAPN1, HERC3, DNAJB9, RGS20, NUP42, TRIM66, SNAPC4, IFIT3, ATAD2, EXO1, HELQ, PRKDC, SLC16A3, RRAD, TMEM209, USP1, STARD13, COPS4, COPB2, PGRMC2, RCN2, HAUS7, ST7, REEP4, KRT80, AKR7A2, PRRC2A, PTGS2, OXLD1, PRELID3A, RAD51AP1, SEMA4B, HMGXB4, RPS7, DYNC1I2, TEK, ENPP1, DNAJC17, TOP1MT, SNRPA, SLC35E1, SLFN11, MXD1, GPT2, CRY1, UPP1, PSRC1, DUSP19, PCNA, DIO2, CREB1, PLEKHA5, TNFAIP8, VARS2, PSG4, SWAP70, SENP6, ARL6IP4, TFIP11, PIP4K2B, SLC25A1, UQCR11, RBM14, PIK3C2A, TAPBP, DYNLT2B, CNPY4, BRD9, CLDN11, RGMB, MRPL21, NDUFC2, PPM1M, PDRG1, TUBB4B, IL7R, SH3D19, LYPD1, CDRT4, EIF4E2, GMDS, DUSP28, UHRF1, GLS, MAP1B, RRAGB, PSG5, UGP2, NETO2, ACLY, PSMG2, CYSRT1, SCPEP1, SLC33A2, HNRNPA0, IL4R, SMG5, TIGAR, PDCL, ARPC1B, ST3GAL1, BLOC1S1, DEPDC1, FBXO31, TNK2, PGBD1, DMAP1, RITA1, FBN2, SLC31A2, P4HTM, ATPSCKMT, INO80, SLC9B2, SBF1, POFUT2, PTPN13, PPIA, BMP1, ERAP2, COG3, IFI35, TMCO1, HNRNPC, PLCXD1, SSBP4, FBXL5, TWIST1, BRD3OS, ANKRD11, GINS3, ZNF549, SURF1, SLC15A4, KIFAP3, PPP2CA, KLHDC2, PTGS1, PEMT, SEMA3A, SOX11, GRM2, ZNF23, VDAC3, CEL, DHFR2, IFRD2, ZNF653, MRPL54, APRT, PSMD12, NOL8, PARP6, COL3A1, RHBDL2, GLIPR2, NAXE, KLHL36, SLC25A10, NPC1, ALDOC, COX20, ATP1B3, UQCC3, SMAP2, NCKAP1, MCMDC2, DSCC1, TRAP1, PTGES2, GUK1, FN3KRP, ZNF212, SLC49A4, PSIP1, PDE5A, FANCI, FN1, ERCC2, ZZZ3, ANKRA2, SLC16A4, TLN2, CEP55, CPEB2, FAR1, RHBDD3, CDC42, POMT1, COA5, NT5DC2, HACD1, PAFAH1B1, SMARCD2, ANKRD1, NOTCH2, ALDH7A1, TMEM9, FAF2, RBMS1, SIRT7, AIMP2, ZNF20, RIOK3, PPAN, RBX1, XXYLT1, ZNF266, RUVBL1, GK, MRI1, CDK5RAP3, MIEF1, PRR32, PDZD8, FAM91A1, RBM18, COMMD4, PLRG1, SPIN4, ZSCAN32, PAK4, IDH3G, ZNF232, NBPF11, LARP6, SFXN4, NPM3, RPA1, POLD2, RNF217, N4BP2, SLC25A51, CHKA, DDX55, PPM1D, NUDT18, UFM1, PLOD2, KIF14, MSMO1, ABHD8, PPP3CA, FAM13B, BLMH, FHL3, TTC14, CLK1, PDCD6IP, TM2D1, ZNF185, PTP4A1, DACT1, KLHDC4, ACTR1B, CDKL3, YDJC, SLC29A4, NOMO3, UROS, GPRASP3, DAGLB, SIVA1, NHERF1, ZNF561, NFKB1, PSG6, TPM3, NEK3, COMMD7, LRSAM1, PWWP2B, ASPM, TCF21, SFRP1, ITFG2, HLTF, SCARF2, MIPEP, FAM131A, HOXB4, OGA, C17orf58, SLC35B2, ALYREF, DGKD, COL1A2, CENPW, URGCP, CNTNAP1, RMC1, TYMS, GPX4, NCAPH2, PRKAB1, LEP, PAPSS1, XTBD1, RNF213, MKKS, FOSL1, MOAP1, AGAP3, PDE6D, STUB1, PRC1, ZNF486, RACGAP1, TRPV2, WWP2, INPP4B, TMEM192, RALA, SRP54, PAQR4, FSTL3, FAM217B, AMPH, NT5C3B, DNAJB2, CCDC15, ZNF317, ZFP36, PRPS1, CHRAC1, HSCB, ST6GALNAC4, RAD51, HMGN1, FOLR3, CKMT2, EHBP1, SLC2A8, RPL7L1, TMEM106A, MGAT2, ACTL6A, NSF, CPSF2, TSPAN9, CUL4B, SYNPO2L, BTBD2, SRI, USP48, CRCP, FLII, KCNH6, DEAF1, GUF1, SMARCC1, B4GALT4, CELSR3, PEG10, GORAB, MALSU1, GRIPAP1, MACO1, NHP2, C19orf25, IL18, WASHC1, IL20RB, SNX7, IFRD1, WDR4, NTRK1, EVA1A, ADI1, ZNF319, HCFC1R1, CMBL, UBE2I, CNRIP1, RFWD3, IMMT, C21orf91, PATE2, PDLIM7, LDLR, ZNF689, UBA7, CERS5, IL11, RNF34, UQCC1, NUDT15, FNBP4, CKAP2L, ZNF419, PRMT9, DDIAS, H4C8, CTDSPL, EXD2, ENKD1, RAB29, CKB, IAH1, NFKBIE, HSPB8, NUP107, WDR7, NAP1L1, POGLUT3, SSTR1, MIS18A, EPHX4, RAB34, DPYD, CD248, METTL22, RNPS1, MID1, ATAD1, INPP1, ZNF692, HHEX, ARFGEF1, MX1, GOLPH3L, YRDC, ZC3H7A, MAD2L1, UVSSA, LGMN, B4GALT7, SNX5, HDGF, ZNF841, DNMT1, CAV1, LRRFIP2, HS1BP3, TMEM91, MRPL52, KLF6, ARMC10, SLC6A15, USP49, BAZ1A, PTMS, TIMELESS, GPS1, MICA, MRPL43, BTBD10, EDF1, ABCC5, AIG1, PDGFRA, DLC1, MICOS13, HPS1, JPT1, TNFRSF14, ELOVL6, BABAM2, TDP1, MISO1, HNRNPA1, PHF19, MND1, TGFBRAP1, FLYWCH1, DNAJB6, ALPP, ALKBH1, ACVR1, RGS10, SKAP2, RAX2, RRP7A, AXL, NDUFAF3, ORMDL1, STC2, GCNA, FBXL18, CDC16, VCF2, DHPS, SPACA6, LSM2, ARHGAP1, ATF4, NDC80, EVC, CMAS, SKA2, MPRIP, RAD21, MICAL2, FAAP20, SC5D, TMEM183A, RHNO1, ZNF432, INTS11, TOMM6, NTM, RPLP0, MZF1, CASP6, C9orf40, PCNT, HNRNPM, FIGNL1, RNF13, CEBPB, FAM156A, C5orf22, MSH6, RBM25, HERC5, GASK1B, EXOSC9, PPP2R5C, ZNF682, ADAMTSL4, POLM, NDUFA7, NLGN1, ADRM1, TRMT5, DNPH1, MAPK3, WDR55, HJURP, HMGCS1, NAA16, TAX1BP1, AAMDC, PNMA1, CMSS1, ZNF773, SLC16A14, DTWD2, ZDHHC12, EXT2, BOLA2, ESS2, ELOB, TTLL7, DCUN1D3, CENPA, BCAR3, WIPI2, CTCFL, ARPC1A, H3C4, ZNF746, NUP85, TTC38, JAZF1, VPS16, TJP2, OVGP1, LMNA, PHB2, IL13RA2, BAX, CEBPD, PTGER2, THOC6, DHCR24, NOX4, ABHD4, DTD1, POLR3C, BTF3, SMC4, ZRANB1, PHGDH, LRIG2, SLC25A23, SMYD2, CLDN15, IRS2, ZCCHC24, GMPPB, PANX2, ABTB3, STX1A, EID2B, ZFC3H1, CBLB, RNF167, ALPK2, TAF12, HNRNPK, VTA1, IFIT2, AURKB, RAB3IL1, OGFRL1, MNS1, PPM1F, FHOD3, MAP2K3, BCAR1, CABLES1, SKP2, RER1, USP9X, EEF1D, TMEM45A, BEX1, TOGARAM1, CARHSP1, UBE2C, GBE1, ANKRD28, KATNB1, TUBA1C, LDB2, SKA1, SLC16A6, DENND10, ANO4, BORA, NELFB, UST, INCENP, HMGB3, SLC38A1, POP5, SRSF7, SLC7A6, HMMR, CEP44, RLIG1, C6orf89, XRCC1, ZCCHC8, ZNF282, CUEDC2, FAM43A, CLIP2, TMEM69, TOMM40, NCAPG2, CHCHD10, EGR1, RBM4B, HEG1, LRRC14, TST, NAA15, KPNB1, ZNF143, PFKFB4, SREBF1, PDXK, WDR54, TMEM187, TAF9B, ZMAT3, RRAS, UPF3A, CLCC1
Column: pgen.1003368.s010.xlsx-Sheet1-Suppl_Table_2_Gene_expression_changes_upon_knockdown_of_MALAT1_with_Antisense_oligo_2_AS2_in_WI38_cells
Caption: microarrays from control or MALAT1-depleted HDFs (WI-38) using two independent antisense oligonucleotides (AS1 & A**S2**)  Gene expression changes upon knockdown of MALAT1 with Antisense oligo 2 (AS2) in WI-38 cells.(XLSX)  Click here for additional data file

Genes (301): FLYWCH1, OVGP1, ZNF682, IRS2, VWCE, FAM13B, TMEM236, KLHL21, MAFF, RASSF1, PGS1, TMEM187, ANKRD1, DAGLB, LIME1, CES2, GRM2, KCNH6, ZC3H12C, WHAMM, MBP, PLA2G4B, PMAIP1, XTBD1, CLCN6, ADARB1, CLDN15, INPPL1, FAM193A, ATP6V0B, PDRG1, HSCB, DDX39A, GADD45B, WASHC1, HEY1, PSG4, RAB3IL1, VASN, ZNF274, PPP1R15A, HMOX1, RIPK2, APOA1, DCUN1D2, MACO1, GPRASP3, PNPT1, SLC6A15, TBC1D2B, ATG101, CATSPER2, MIEF1, AKR1B10, CD79A, ERP29, OSER1, SUSD2, AVIL, TMEM79, RARA, SLC35E1, IKBKB, CARD9, ANKRD10, EIF4A2, ITPRIP, FAM167A, STC2, CRADD, LIMS1, PLEKHM1, ARL17B, CCDC93, COX19, JHY, YJU2B, ZSCAN32, UAP1L1, IL4R, POFUT2, HSPBAP1, PSMD12, RIOK3, SESN2, CREBRF, TRMU, PITHD1, SEC61A2, FNBP4, NBPF3, FOXD4, NAT9, WDR81, ZP3, P2RY11, GADD45A, ASB1, KHDC4, ZNF20, NAA16, CDK5R1, CYSRT1, UPP1, RAB30, AGAP6, NBPF14, NFKBIZ, RDH10, TFPI2, PLEKHF1, MOSPD1, SLC25A34, GPR176, IFRD1, PHLDA3, THUMPD2, SERPINB2, CD68, SAT2, STX3, FBXO31, IL18, MAPK8IP3, TSC1, LCAT, PHC3, PPP3CC, RAB29, TRIM33, CHST3, ZC3H12A, CEBPB, RND3, RAB9A, PFKFB4, ZNF652, DEDD2, LRRC37B, RRAGC, SPHK1, ABCG1, ZNF470, BAMBI, ARL16, N4BP2L2, IL20RB, PRDM4, IFIT3, IL13RA2, ABRAXAS1, IQCN, BANP, HS1BP3, NT5C3A, TMEM156, BCL2L1, CDKN2AIP, EID2B, ZCCHC8, LETMD1, MMP1, DENND3, MMP3, HPS1, ESPNL, THOC6, RNF149, TUBGCP6, NUPR1, MIGA1, OSGIN1, NUAK1, ZFYVE26, GK, ISG20, CRISPLD2, ASGR1, ETNK1, SQSTM1, ZFAND2A, VCPKMT, METTL21A, ZNF430, RHBDD2, SLC7A5, ALG5, GCNA, DDX51, DDIT3, OGFRL1, DNAJB6, SMOX, AHR, ANTXR1, TIPARP, PLD6, FBXO32, CRCP, TCF21, MLPH, ABHD4, GSTO1, RNF217, KCNF1, CCNB1IP1, SCNN1D, TYSND1, KLHL36, SLC3A2, CFAP74, HSD17B2, GABARAPL1, SGIP1, ADAP2, CHRNA10, SLC16A6, AGAP4, PRKAB1, FAM131A, ABHD12, PCNX1, TP53INP1, MCMDC2, IL11, MAPK13, IFIT2, VSIR, MKKS, RNF103, UTP25, SLC49A4, MC1R, AVL9, STX1A, ZNF14, SLC25A51, KDSR, PNPLA7, STOM, SETDB2, LRCH4, ATF4, C19orf44, HERC5, ZNF615, CELSR3, TGIF1, PRELID3A, MCEE, TMBIM1, BLTP3B, INIP, LY96, MICAL2, SLC25A19, SC5D, PIDD1, EVC, TMEM87A, TMEM38B, TRIB3, PTBP2, PTCD1, GPN2, BTN2A1, FAM53A, GPNMB, RNASET2, VAMP4, RIPOR3, DIABLO, AMHR2, AEN, LPCAT2, FAM180A, SLC7A11, ADAMTSL4, SNAPC4, MEF2D, FOXD4L1, NEK6, USP36, INPP4B, ZNF23, CKMT2, ZZEF1, ZNF143, BNIPL, PTGR2, IER3, GSTO2, FOLR3, GDF15, ZDHHC11, NPC1, HSPB8, LEMD2, CDKN1A, INO80, SIRT7
Column: pgen.1003368.s012.xlsx-Sheet1-Suppl_Table_4_Common_genes_up-regulated_Z-ratio_-_2_50_upon_knockdown_of_MALAT1_with_both_antisense_oligo_1_AS1_or_antisense_oligo_2_AS2_in_WI38_cells
Caption: (Tables S1, S2, S3). Silencing MALAT1 also increased the expression (≥2.5-fold) of ∼390 genes (**Table S4**)  Common genes up-regulated (Z-ratio≤2.50) upon knockdown of MALAT1 with both antisense oligo 1 (AS1) and antisense oligo 2 (AS2) in WI-38 cells.(XLSX)  Click here for additional data file

Genes (363): CAV1, ANTKMT, HYOU1, RNF213, HNRNPL, MELK, EXO1, MEX3D, PTRH1, CAMKMT, SPC25, FOS, HMMR, METTL1, MSMO1, GINS2, CCNB1, ANLN, SREBF1, MACROH2A2, SMC4, NUP107, TUBB, ASPM, FGF5, TRMT5, CCNA2, KRTAP1-5, OSR1, PRMT1, TPM3, TOR3A, NUP88, LMNB1, CCNB2, POC1A, GLIPR2, CDC20, DBI, POLA2, E2F2, TOP2A, PSRC1, ATL1, NETO2, MED20, TTK, PARP1, DCBLD2, XRCC5, CDKN3, MCM6, WIPF1, MYH10, ARL6IP6, ADD3, CDCA3, CKAP2L, VPS13A, IDH2, PLK4, RRM1, REX1BD, HSPA5, PHF19, CLDN11, PARPBP, SLC7A14, LHFPL6, KIF11, ERCC6L, ANO4, TRIOBP, CEP55, NPTX1, AURKB, DDIAS, H2AX, APEH, PAFAH1B1, DEPDC1, IDI1, DTD1, PTTG1, PFKL, KIF4A, GAS2L3, ECT2, KIFC1, RFC4, B3GALT6, CDC25B, VRK1, NUDT1, KPNA2, TUBG1, DIAPH3, CDC45, BOP1, TMEFF2, MRPL12, DBNL, PCDH7, TAX1BP3, RBM12, PPP2R5C, TPX2, ACTL6A, EVL, MAP1B, SACK1D, MCM7, PSIP1, CCDC71, C18orf54, GTSE1, MRPL39, ALYREF, ACSL3, UBE2E3, THOC2, KIF22, PBK, CENPE, CCL2, SNRPA, FABP5, MCUB, GMPPB, TEDC1, DLGAP5, PAQR4, BCL2L12, HMGB2, AMPH, ZNF207, ZNF22, TOP2B, ENPP1, SOX11, ILF3, TMPO, HAUS1, RHNO1, MCM10, PPARG, TACC3, PDCD6IP, BARD1, HJURP, BUB1B, LIG3, PRC1, PXMP2, HMGN2, CTCFL, GLCE, TYMS, USP9X, KIF20A, SGO2, DHCR24, SPIN4, NCAPD2, SPC24, KIF23, CDCA4, TUBA3D, MCM4, FAR1, KIF20B, HEATR1, NRGN, ILF2, HIRIP3, AURKA, PIGQ, TIMELESS, SRP54, GINS3, HNRNPA0, STMN1, PIMREG, SCD, CDCA5, MTX1, FEN1, BCKDK, RNASEH2A, ARL6IP1, PKD2, CENPM, SKA1, MT1X, LMNB2, CCDC77, CDCA7, G3BP1, EHBP1, CDT1, SLC25A10, FOXM1, RBMX, ADRM1, POP5, SSBP4, ARHGAP19, MAD2L1, RAD51AP1, INSIG1, RRP7A, PRRT3, ERCC1, CKS1B, CENPW, KCNMA1, ELF3, EMG1, NCAPG2, UBE2C, SLFN11, CKS2, NLGN1, TRIP13, COL1A2, TK1, PCLAF, GMNN, IDH1, SKP2, MSRA, LANCL1, ORC6, KATNB1, MB21D2, FUT8, TUBB4B, RPL29, PTX3, SOCS1, MYO1C, ZWINT, C17orf58, KIF2C, MTREX, SMARCC2, NUSAP1, PEG10, LPCAT3, EXOSC3, CDCA2, CCDC15, NT5DC2, PPP2R1B, MVB12A, FANCI, PRIM1, ACLY, RASA1, PRR11, COL3A1, EGR1, HLTF, CENPN, PSMA4, RFXANK, SUV39H1, TMSB15A, FANCG, RNF145, RPS7, HDAC2, RANBP1, MCM3, SLC4A7, ARSJ, BUB3, CNKSR3, SNCAIP, CDC50A, H4C3, TUBA1A, LIG1, CCDC80, FOSB, UBE2T, POLR3G, RRM2, KIF14, KCNK2, NUDT15, TAF9B, RFC3, SLC33A2, CD47, NCAPG, PLK1, CHN1, CDC25A, TGM2, RFC5, NUP37, NDRG4, FBXO5, CBX5, USP1, ZBTB42, CDC25C, COX20, OIP5, GBP2, ZFP36, PDLIM7, LOXL1, SLIT2, CEP15, WDR54, FIRRM, RACGAP1, HAUS8, HNRNPAB, NUF2, CKB, APOBEC3B, IFNAR1, MARCKSL1, CENPK, NREP, RPL10A, KNSTRN, CKAP2, GINS4, CCNF, NUBP1, NDC80, TUBB2B, TWIST2, DUT, FZD7, MIS18BP1, BIRC5, KIF2A, POLE2, BUB1, SERBP1, CENPF, ATP11C, RGS20, GBP1, RAD21, CENPA, CDCA8, DTL, DPYSL3, STIL, UHRF1, NEK2, SKA3, TUBB3, SMC2, DNAJC9, CHST15, TEAD2
Column: pgen.1003368.s011.xlsx-Sheet1-Suppl_Table_3_Common_gene_down-regulated_Z-ratio_2_50_upon_knockdown_of_MALAT1_with_both_antisense_oligo_1_AS1_or_antisense_oligo_2_AS2_in_WI38_cells
Caption: set of 413 mRNAs showed ≥2.5-fold reduced abundance in MALAT1-depleted cells (Tables S1, S2, **S3**)  Common genes downregulated (Z-ratio ≥2.50) upon knockdown of MALAT1 with both antisense oligo 1 (AS1) or antisense oligo 2 (AS2) in WI-38 cells.(XLSX)  Click here for additional data file

Paper: PMC3605280
